Paper: PMC6817656
Source: Rummagene, which extracts columns of genes from supplementary tables. Genes are given as human symbols even where the study used another organism, and not in the table's order.

Column: main.nxml--Gene_Mutation
Genes (9): TSHR, PPM1D, KRAS, NRAS, EIF1AX, RET, CHEK2, TP53, MET
